Paper: PMC9065416
Gene lists read by software from the paper's tables and supplementary files (Rummagene). Names were converted to human gene symbols, whatever the organism studied; row order is not kept.

Column: Table9.XLSX-Sheet1-Unnamed_4
Caption: Click here for additional data file
Genes (5): GCLC, SLC7A11, SAT1, GAPDH, NCOA4

Column: Table8.XLSX-Sheet1-Unnamed_4
Caption: Click here for additional data file
Genes (5): GAPDH, GSTP1, HMOX1, FOXO3, UCP2

Column: Table1.xlsx-Sheet1-Gene
Caption: Click here for additional data file
Genes (11): GCLC, NCOA4, UCP2, FOXO3, HIF1A, SIRT1, CD36, HMOX1, SAT1, GSTP1, GAPDH
